Paper: PMC10779249
Gene lists read by software from the paper's tables and supplementary files (Rummagene). Names were converted to human gene symbols, whatever the organism studied; row order is not kept.

Column: ijms-25-00207.nxml--Gene_Name
Caption: strain. The top proteins in each list are presented in Table 3 (overexpressed) and **Table 4**  List of the top proteins identified via label-free MS/MS as being less abundant in the SK-BR-3.rTP cell line (Mascot score > 70, at least one unique peptide, a q-value < 0.05, an abundance ratio variability < 30%, and an abundance ratio < 0.4). An abundance ratio = 0.01 means that none of the peptides identified in the sensitive parental cell samples were found in their corresponding resistant onesUBQLN2ATP2B2CASP6PXDNNUDT19SNCGRABIFTRIP6CRATRAC2HSD11B2CA12SEPTIN11ISG15TFCP2LXNCAPGACRBPTACSTD2HEXIM1ANXA1ITGB6PCCANAXDFKBP10LUC7LMAB21L4LYPLAL1PEX11BLCP1
Genes (30): ACRBP, ANXA1, ATP2B2, CA12, CAPG, CASP6, CRAT, FKBP10, HEXIM1, HSD11B2, ISG15, ITGB6, LCP1, LUC7L, LXN, LYPLAL1, MAB21L4, NAXD, NUDT19, PCCA, PEX11B, PXDN, RABIF, RAC2, SEPTIN11, SNCG, TACSTD2, TFCP2, TRIP6, UBQLN2
